Paper: PMC12261706
Source: Rummagene, which extracts columns of genes from supplementary tables. Genes are given as human symbols even where the study used another organism, and not in the table's order.

Column: 13287_2025_4461_MOESM1_ESM.pdf-3-Unnamed_0
Genes (26): ARHGAP30, RFK, RIMS4, UNC93B1, PCSK5, ITLN2, KMT5B, KCNK15, TSTD1, MGAT4C, PABPC1L, USF1, PRKACB, GCNT1, SND1, CHKA, F11R, ALDH3B1, TCIRG1, CDH7, TRAPPC8, LRRC4, YWHAB, NDUFS8, LY9, TXNL1
